Paper: PMC9971560
Source: Rummagene, which extracts columns of genes from supplementary tables. Genes are given as human symbols even where the study used another organism, and not in the table's order.

Column: Table_1.docx-0-The_target_genes
Caption: was conducted using high-throughput sequencing. The target genes detected were given in detail in **Supplementary Table S1**  Click here for additional data file
Genes (8): BCAM, ALB, AIRE, ABCA1, CASR, APOA1, CDC73, CLCN5

Column: Table_1.docx-0-The_target_genes_1
Caption: was conducted using high-throughput sequencing. The target genes detected were given in detail in **Supplementary Table S1**  Click here for additional data file
Genes (9): FGF23, DUOXA2, ENPP1, DMP1, CYP2R1, DICER1, CYP27B1, CLEC7A, DUOX2

Column: Table_1.docx-0-The_target_genes_2
Caption: was conducted using high-throughput sequencing. The target genes detected were given in detail in **Supplementary Table S1**  Click here for additional data file
Genes (9): FOXE1, GOLGA5, GCM2, GNAS, GATA3, GLIS3, HRAS, IGSF1, FOXP3

Column: Table_1.docx-0-The_target_genes_3
Caption: was conducted using high-throughput sequencing. The target genes detected were given in detail in **Supplementary Table S1**  Click here for additional data file
Genes (9): MYH8, NKX2-5, MEN1, IYD, NDUFA13, NCOA4, NKX2-1, NRAS, MINPP1

Column: Table_1.docx-0-The_target_genes_4
Caption: was conducted using high-throughput sequencing. The target genes detected were given in detail in **Supplementary Table S1**  Click here for additional data file
Genes (8): PCM1, PHEX, SDHB, PAX8, NTRK1, PTH, PTEN, RET

Column: Table_1.docx-0-The_target_genes_5
Caption: was conducted using high-throughput sequencing. The target genes detected were given in detail in **Supplementary Table S1**  Click here for additional data file
Genes (9): SECISBP2, TG, SLC5A5, SLC34A3, SLC26A4, SDHD, THRA, TBCE, SLC16A2

Column: Table_1.docx-0-The_target_genes_6
Caption: was conducted using high-throughput sequencing. The target genes detected were given in detail in **Supplementary Table S1**  Click here for additional data file
Genes (9): TTR, THRB, TSHR, UBR1, TSHB, TRIM33, TRH, TRIM24, TPO
